Paper: PMC12410566 (part 4 of 4)
Gene lists read by software from the paper's tables and supplementary files (Rummagene). Names were converted to human gene symbols, whatever the organism studied; row order is not kept.

Column: mmc2.xlsx-All_controls_vs_patients-NA_5
Genes (389): PRR7, TP73, CIMIP2B, CEACAM6, IFIH1, ZNF600, CNMD, TTR, RSAD2, ESPN, TRPM2, KRT7, WDR38, LCP1, ERCC8, ZNF385B, CIMAP1B, SVEP1, EPAS1, CRX, IFI6, HAS2, PCDHGA1, LRRC61, SULT1A1, KIF19, LYPD6B, TFAP2A, H4C5, PPP1R3C, GALR2, FRRS1, ZMYND10, C7orf25, PCK1, POMK, PTH2, TEKT1, IFIT1, CORT, GTF2IRD2, PDXP, SLC2A3, OTOG, VEGFD, NPC1L1, MUC15, RNF31, LRRC10B, MX1, SPP1, IRX1, CLCNKA, DSP, HSPA6, CGA, AP5M1, SPSB3, CAPSL, SFRP2, MTTP, S100A6, A2M, H3-5, IRS4, IFI44, GNRHR, COL15A1, GDA, MUC5AC, INHA, ENPP6, EGR2, CRH, IGFBP7, NHLRC4, CCDC134, KATNAL2, NKAIN3, COL17A1, ADAMTS18, ACKR2, ABCC3, CSF1R, TBC1D1, PTH2R, SLC26A9, IFNAR2, COBLL1, FGF7, OPN4, LFNG, FGF8, LRRIQ3, NWD1, NICOL1, NKX2-4, GATA3, TRPM8, TAX1BP3, TDO2, CLIC6, BUB1, PRL, PLBD1, CFAP77, AMN, STOM, CTSS, NR2C2, SLC6A4, CP, ADAMTSL4, LRRC71, ACCS, LGALS4, GAN, EXPH5, LGR5, TACO1, RXFP1, TMEM121, MR1, SLC18A3, ATOH8, SLC27A6, DHRS3, SPEF1, RARRES1, ICAM5, CAPS, ERVW-1, TRIM6, SERPINF2, PSEN2, SIM2, COQ8A, HAPLN1, KRT19, ADAMTS20, ACOXL, TSPAN1, VWDE, GDF6, NLGN4Y, DNAJC15, KLF9, DRC11, ODAD1, TMEM71, ZNF449, IFI44L, GPRIN2, FOSB, EDNRB, NT5C1A, NPAS4, SLC26A1, CYP11A1, PRKCH, HTR1A, CES1, PRSS33, CNTNAP5, CITED4, FOXJ1, EGR4, BHLHA15, MME, MXRA5, C1orf74, KIAA0040, ALDH1A3, GLB1L3, ITPKA, SLFN13, MOCOS, SP100, STON2, HSPB7, KRT17, ERICH2, CDC42, KCP, KCNH5, FERMT1, DNASE1L2, ITGA8, LIN28A, PROKR2, PDE11A, ENPEP, IRF4, TMEM154, SLCO2A1, CTXN1, PMM2, EPHA6, DDX60, TMEFF1, CFLAR, LUM, SPMIP6, CTSZ, CCDC60, PRR15, IL17REL, ELFN2, H1-4, MORN5, CEACAM5, HNF4G, SP6, C2CD4A, DIMT1, PTGES, C19orf81, ENG, JUNB, RRAD, C3orf52, LKAAEAR1, SPINT1, CARD9, DSC2, TMPRSS13, EGR1, H2BC18, S100P, PAQR9, QRFP, FAM89A, POTEI, SNAI2, GRHL2, MMP28, SKP1, POU3F1, GPHB5, AANAT, PRND, ARC, C7orf57, MYG1, MIXL1, ANO3, PKP2, PRRG4, AGR2, MX2, PRPF18, PARVG, CXCL12, CTSV, UNCX, SLC35F2, EMILIN2, CMYA5, CDHR5, BBC3, FEZF2, FPGT-TNNI3K, PLCZ1, F2RL2, ANKRD29, AMBN, METRN, MS4A8, TFF1, C1QL4, PKHD1L1, ZC3HAV1L, CCN2, PFDN5, MYO1G, MYLK2, SLC7A2, FCGBP, FAM216B, ANKRD63, SACK1D, FLT1, NPW, ANGPT4, HSPA2, PTPRC, CFAP52, IFI27, SDR42E1, ANXA2R, POU3F3, ATXN7, NRK, STS, ACTC1, NOTCH2NLC, MBNL3, EN2, CKMT2, TNFAIP8, BCAS4, DUOX2, LPAR5, ITIH2, CCL25, ASPRV1, ISG15, GALNT6, PCDHGA6, PLAU, RERGL, HPD, TMPRSS2, C3, FAM181A, ZNF883, CACNG6, PTCHD4, RAX, IGFALS, MEPCE, MALRD1, CFAP107, NID2, GALP, HACD4, SLC15A1, SCGB2B2, HTR3A, SLC44A4, KCNJ4, CEP57L1, TNFSF9, H2BC8, UPK2, P2RX3, SLC2A14, MID2, IGFBP6, RAD54B, ERVH48-1, GPR139, IL1R1, SGK3, KNL1, ERAS, TFAP2C, TRARG1, NTRK1, CFC1B, INHBA, IFIT2, INSRR, SERPINA1, DPEP1, ACSL5, KRABD2, VAMP8, TPH1, CD300A, NPBWR2, CHRNE, STPG2, ANGPTL4, SPDEF, CTHRC1, ZNF90, CYP21A2, HCRT, RAB41, TMBIM1, EPN3, KREMEN2, IRX6, GALNT3, CCBE1, PPP1R14A, MASP2, CFAP99, IGFN1, PLAAT5, DAPL1, MAP3K19, WDR72, SHISA8, PRKAG1, TMEM160, KCNA3, DYNLRB1
